Gene lists read by software from the paper's tables and supplementary files (Rummagene). Names were converted to human gene symbols, whatever the organism studied; row order is not kept.

Genes (10): AQP4, AVP, CRH, GFAP, OXT, P2RY12, TH, TRH, VIP, VWF
Column: NAN-52-e70104-s001.docx-1-Primary_antibody

Paper: PMC13713431
